Paper: PMC2644172
Gene lists read by software from the paper's tables and supplementary files (Rummagene). Names were converted to human gene symbols, whatever the organism studied; row order is not kept.

Column: msb200873-s8.xls-18-LTE1_1
Caption: Supplementary Table S4
Genes (9): AMN1 CDC20 CDC6 CLN3 FAR1 LRRN2 NCOA4 NUFIP2 TADA3
